Gene lists read by software from the paper's tables and supplementary files (Rummagene). Names were converted to human gene symbols, whatever the organism studied; row order is not kept.

Genes (14): ACTA2, CCL2, CD68, CLPP, CLPX, KLF4, LGALS3, MRTFA, MYOCD, SDHA, SIRT1, TAGLN, UQCRC2, VCAM1
Column: main.nxml-Table_1-Protein

Paper: PMC11169483
